Paper: PMC9385677
Gene lists read by software from the paper's tables and supplementary files (Rummagene). Names were converted to human gene symbols, whatever the organism studied; row order is not kept.

Column: 41598_2022_Article_18351.nxml--Unnamed_0; 41598_2022_Article_18351.nxml--Functions
Caption: success rate is computed as the percentage of experimental runs reaching optimal solutions. Table **5**  Reliability of and comparisons among algorithms (\documentclass[12pt]{minimal} \usepackage{amsmath} \usepackage{wasysym} \usepackage{amsfonts} \usepackage{amssymb} \usepackage{amsbsy} \usepackage{mathrsfs} \usepackage{upgreek} \setlength{\oddsidemargin}{-69pt} \begin{document}$$\%$$\end{document}%)F1F2F3F4F5F6F7F8F9F10F11F12F13F14F15F16F17F18F19F20F21
Genes (11): ATP5PF F10 F11 F12 F2 F3 F5 F7 F8 F9 MAMLD1

Column: 41598_2022_Article_18351.nxml--Function
Genes (6): F10 F11 F12 F8 F9 PIPOX
